Gene lists read by software from the paper's tables and supplementary files (Rummagene). Names were converted to human gene symbols, whatever the organism studied; row order is not kept.

Genes (14): FNDC5, FOXP2, GSR, ICAM1, IGF1R, PDK1, PTPRO, RAB8A, SIRT1, SLC2A4, SOCS3, TP53INP1, TXNRD1, VEGFA
Column: bbad489.nxml--Target

Paper: PMC10772982
